Paper: PMC7001250
Source: Rummagene, which extracts columns of genes from supplementary tables. Genes are given as human symbols even where the study used another organism, and not in the table's order.

Column: 12967_2020_2235_MOESM2_ESM.xlsx-mir_target_correlations_and_cel-Target_Gene
Caption: The latter was subdivided into high relapse-risk and low relapse-risk based on tumor staging [**2**]  Additional file 2. Negatively correlated MTG pairs. MTG pairs identified with a negative Pearson correlation coefficient of − 0.4 or less are listed. We also included information about the differential expression test, such as log fold change (LFC) and adjusted p-values (G3 related to G2) and about the survival log-rank test, such as hazard ratio (HR), confidence interval (CI) and p-value, for both target genes and miRNA that present impact on overall survival (High versus Low). We also indicate if the miRNAs were identified as circulating according to the miRandola database and putative cell of origin of the genes listed. MTG: miRNA-target gene. LFC: Log Fold Change. HR: Hazard Ratio. CI: Confidence Interval
Genes (118): TMEM132B CD48 TNF HSD11B2 KLRD1 ZBTB32 CD5 RAB3A DTHD1 FASLG GCH1 GIMAP4 DOT1L ZNF74 SH2D1A GBP4 CCL4 GRIA3 PPM1F PRKCB PCDH19 HLA-C HLA-DMB PPP1R16B TNPO2 TAP1 CRTAM NUGGC BTLA RASSF2 ERAP1 CACNA1G PARP9 POU2AF1 CST7 B2M ZBP1 VXN NR2F6 PPM1J OPTN FGD3 NCR3 SLC27A2 NPTX2 VAT1L EOMES IKZF3 BCL11B VWC2 HOMER1 CD3E SP110 RIPOR2 VSNL1 CD69 CSNK1E TAPBP PNRC1 PSME2 TRIM21 CCDC69 PTK2B RTL10 RAB37 CDKN1B CD47 MYO1G PRF1 VNN2 TRAF3IP3 TNFRSF9 GBP2 IL2RG ICAM3 PES1 PTPRD CD74 GZMK STAT2 TRIM28 IFNG OSTF1 ANKRD13B DNM3 ANAPC16 CALN1 CD6 HLA-B RBFOX2 HILPDA IGFBP3 RNF213 GBP3 PIM2 SIRPG IL2RB NLRC5 STX11 HLA-F AKT1S1 PTPN6 HLA-A GBP1 NKG7 FCGR1A ITK IRF1 SP140 PARP14 CXCR3 C1S DRAM1 SLAMF7 SEPTIN1 ITGB7 CD96 DENND1C

Column: 12967_2020_2235_MOESM2_ESM.xlsx-Sheet1-Target_Gene
Genes (64): IRF1 RAB37 VXN SP110 DTHD1 BCL11B HLA-F NR2F6 CCDC69 GCH1 ZNF74 SEPTIN1 HSD11B2 IL2RB DOT1L GZMK CD48 ZBP1 SP140 SLAMF7 IKZF3 TAP1 CD74 HILPDA KLRD1 PIM2 CD47 MYO1G BTLA CXCR3 POU2AF1 PRF1 ZBTB32 RNF213 CCL4 TRIM28 CD3E FCGR1A PARP14 SIRPG PARP9 HLA-C GBP4 CRTAM B2M NLRC5 PTPRD SH2D1A VNN2 TRAF3IP3 CDKN1B NUGGC TRIM21 ICAM3 FASLG DRAM1 PPM1F IFNG STAT2 NKG7 CD96 PTPN6 GBP2 CD69

Column: 12967_2020_2235_MOESM2_ESM.xlsx-Sheet3-CCDC69
Genes (23): POU2AF1 PIM2 HLA-F NUGGC CD3E ZBTB32 IFNG CD74 RAB37 SLAMF7 FASLG CXCR3 TRAF3IP3 CD96 MYO1G HLA-C TAP1 CCL4 NKG7 IL2RB STAT2 CD48 PTPN6

Column: 12967_2020_2235_MOESM1_ESM.docx-1-Gene
Caption: clinical information from the “The Cancer Genome Atlas—TCGA” (http://cancergenome.nih.gov/) database portal were downloaded on 04/**1**  Additional file 1: Figure S1. Tumor microenvironment of metastatic melanoma. Figure S2. Correlation between TME cells in metastatic melanoma samples. Figure S3. Mutational signatures and burden for each TME-associated group. Figure S4. Differentially expressed genes and miRNA. Figure S5. Kaplan–Meier curves of the differentially expressed mRNAs from MTG pairs. Figure S6. Survival estimates among the differentially expressed miRNAs from MTG pairs. Figure S7. Single-cell miRNA-target gene expression by cell type. Figure S8. Circulating miRNA expression levels found in extracellular vesicles from plasma samples. Table S1. Clinical-pathological data of the samples. Table S2. Genes considered in the antigen processing and presentation pathway. Table S3. Mutations identified in genes belonging to the antigen processing and presentation pathway. Table S4. Top 20 differentially expressed genes in G3 when compared to G2. Table S5. Top 20 differentially expressed miRNA in G3 when compared to G2
Genes (13): PSME1 CANX ERAP1 PSME2 ERAP2 CALR B2M TAP2 HSPA5 PSME3 PDIA3 TAP1 TAPBP

Column: 12967_2020_2235_MOESM1_ESM.docx-2-Gene
Genes (9): PSME2 PSME3 TAP2 HSPA5 ERAP2 B2M CALR CANX ERAP1
